Paper: PMC13724368 (part 3 of 4)
Source: Rummagene, which extracts columns of genes from supplementary tables. Genes are given as human symbols even where the study used another organism, and not in the table's order.

Column: Table6.xlsx-NK_cells-Unnamed_1
Genes (1458): AAK1 AASDHPPT ABCB1 ABHD2 ABHD3 ABI1 ABI3 ABRACL ACAA2 ACADM ACIN1 ACSL5 ACTA2 ACTB ACTG1 ACTL6A ACTN4 ACTR2 ACTR3 ADAR ADD1 ADD3 ADGRE5 ADH5 ADRB2 AFF4 AGFG2 AGTRAP AHNAK AHSA1 AIP AK5 AK6 AKAP13 AKIP1 AKNA ALDH9A1 ALDOA ALOX5AP ALYREF AMOT ANAPC16 ANKRD44 ANKRD49 ANP32A ANXA1 ANXA2 ANXA5 ANXA6 AOAH AP5M1 APBB1IP APMAP APOBEC3G APOL3 APOL6 APRT ARCN1 AREG ARF1 ARFIP1 ARHGAP15 ARHGAP25 ARHGAP27 ARHGAP30 ARHGAP45 ARHGAP9 ARHGDIB ARHGEF1 ARHGEF2 ARHGEF3 ARL6IP5 ARL6IP6 ARL8B ARLN ARMC1 ARPC1B ARPC2 ARPC3 ARPC5 ARRDC2 ASF1A ASH1L ASXL2 ATF1 ATF4 ATF7IP2 ATG2A ATG3 ATM ATP2B4 ATP5F1B ATP5F1C ATP5F1E ATP5IF1 ATP5MC2 ATP5MC3 ATP5ME ATP5MF ATP5MG ATP5MJ ATP5MK ATP5PB ATP5PF ATP5PO ATP6V0D1 ATP6V0E1 ATP6V1C1 ATP6V1G1 B2M B3GALT4 B4GALT3 BABAM2 BANF1 BATF BAX BAZ1B BBLN BCL2L1 BET1 BOD1L1 BOLA2 BPTF BRD2 BRD7 BRK1 BSG BST2 BTF3 BTG1 BTN3A1 BTN3A2 BTN3A3 BZW1 C11orf68 C11orf98 C12orf75 C14orf119 C19orf12 C19orf53 C1GALT1 C1orf162 C1orf174 C21orf91 C5orf24 C6orf120 C6orf47 CABIN1 CALCOCO2 CALHM2 CALM1 CALR CANX CAP1 CAPN15 CAPRIN1 CAPZA1 CAPZB CASP1 CASP10 CASP4 CASTOR2 CAT CBLB CBR1 CBX4 CCDC107 CCDC25 CCDC28B CCDC59 CCDC82 CCDC97 CCL3 CCL4 CCL4L2 CCM2 CCND3 CCNDBP1 CCNH CCNL1 CCNT1 CCR7 CCT3 CCT4 CCT5 CCT6A CCT7 CCT8 CD151 CD160 CD164 CD2 CD226 CD244 CD247 CD300A CD320 CD38 CD3E CD47 CD48 CD53 CD58 CD63 CD69 CD7 CD74 CD81 CD96 CD99 CDC42EP3 CDC42SE1 CDK2AP2 CDK4 CEBPB CEBPD CELF2 CEP350 CEP78 CEPT1 CFL1 CGGBP1 CHCHD2 CHD3 CHI3L2 CHMP4B CHMP5 CHMP7 CHORDC1 CHST12 CHST14 CHST2 CHTF8 CHTOP CIRBP CISD3 CISH CKAP5 CKS2 CLCN3 CLIC1 CLIC3 CLK1 CLTA CLTC CMTM6 CNBD2 CNBP COA3 COA4 COG3 COL13A1 COL5A3 COMMD6 COMMD8 COPB1 COPB2 COPG1 COPS9 CORO1A COX14 COX4I1 COX5A COX5B COX6A1 COX6B1 COX6C COX7A2 COX7A2L COX7B COX7C COX8A COXFA4 CPNE1 CREBRF CREM CRLF3 CRTAM CSDE1 CSK CSNK2A1 CSRNP1 CST7 CTCF CTDNEP1 CTNNB1 CTSC CTSD CTSW CTU1 CUTA CWC15 CX3CR1 CXCR1 CXCR2 CXCR4 CXXC5 CYB561D2 CYB5B CYBA CYFIP2 CYRIB CYTH4 DAXX DAZAP2 DBF4 DBI DCAF12 DCAF7 DCK DCTN3 DDIT3 DDIT4 DDOST DDX17 DDX23 DDX39A DDX39B DDX3X DDX3Y DDX6 DDX60 DECR1 DEF6 DEGS1 DENND2C DENND2D DENND4C DERL1 DHRS7 DIAPH1 DKC1 DNAJA1 DNAJA2 DNAJB1 DNAJB14 DNAJB6 DOCK10 DOCK8 DOK2 DOK4 DPH1 DPM3 DPYD DRAP1 DTX3L DUSP1 DUSP2 DYNLL1 DYNLRB1 EAPP ECH1 ECHDC1 EEF1A1 EEF1B2 EEF1G EEF2 EFR3A EGLN2 EHD1 EID1 EIF1 EIF1AX EIF2B2 EIF2S1 EIF2S3 EIF3A EIF3E EIF3F EIF3I EIF3K EIF4A2 EIF4A3 EIF4E EIF4G1 EIF4G3 EIF5A ELL2 ELOB EMP3 ENC1 ENO1 EOMES EPC1 EPRS1 EPS15 EPS8 EPSTI1 ERAP1 ERAP2 ERGIC2 ERN1 ERP29 ESD ESYT1 ETFA EVI2B EWSR1 EXOC2 EXOSC1 EXOSC3 EXOSC6 FAM110A FAM120B FAM133B FAM177A1 FAM53B FARSA FASLG FAU FBXL15 FBXO32 FBXO6 FCER1G FCGR3A FCMR FCRL3 FCRL6 FDFT1 FGFBP2 FGFR1OP2 FGL2 FGR FKBP11 FKBP2 FKBP5 FLI1 FLII FNTA FOS FOSB FOSL2 FRYL FTH1 FTL FTSJ3 FURIN FXYD5 FYB1 FYN FYRD1 G3BP1 GAB3 GABARAP GABARAPL1 GADD45A GADD45B GAPDH GATD3 GBP1 GBP2 GBP4 GBP5 GCNT1 GDI1 GDI2 GFOD1 GHITM GIGYF2 GIMAP1 GIMAP2 GIMAP4 GIMAP5 GIMAP6 GIMAP7 GIMAP8 GLCCI1 GLG1 GLIPR1 GLRX GMFG GMIP GNB2 GNG2 GNG5 GNPTAB GOLPH3 GPHRB GPI GPR132 GPR174 GPR65 GPR68 GPSM3 GRAP2 GRIK4 GRK6 GSTO1 GSTP1 GTF2IRD2B GYG1 GYPC GZMA GZMB GZMH GZMM H2AC6 H2AZ1 H3-3A H3-3B H3C1 H3C4 H4C3 HAT1 HAX1 HCST HDAC2 HEG1 HERC4 HIGD1A HIGD2A HINT1 HIPK3 HLA-A HLA-B HLA-C HLA-DPA1 HLA-DPB1 HLA-DQA1 HLA-DRA HLA-DRB1 HLA-DRB5 HLA-F HMG20A HMGB1 HMOX2 HNRNPA0 HNRNPA1 HNRNPC HNRNPDL HNRNPF HNRNPK HNRNPU HOPX HP1BP3 HSP90AA1 HSP90AB1 HSPA1A HSPA5 HSPA8 HSPD1 HSPH1 IARS1 ICAM2 ICAM3 ID2 IDI1 IDS IFI16 IFI27L2 IFI30 IFI35 IFITM1 IFITM2 IFNAR2 IFNG IGFBP7 IKBIP IKZF1 IKZF3 IL10RA IL10RB IL16 IL18R1 IL18RAP IL21R IL2RB IL2RG ILK IMP3 INPP4A INPP5D IPCEF1 IPO7 IQGAP1 IRF2 IRF2BP2 IRF2BPL IRF7 IRF9 IRS2 ISCA1 ISG20 ITGA4 ITGB2 ITK ITM2A ITPRIP JAGN1 JAK3 JARID2 JOSD1 JPT1 JUN JUNB JUND KANSL1 KBTBD2 KCNAB2 KCTD21 KCTD5 KDM6A KEAP1 KIAA0040 KIAA2013 KIF21A KIR2DL3 KIR3DL1 KLF10 KLF13 KLF2 KLF3 KLF9 KLRB1 KLRC2 KLRD1 KLRF1 KLRG1 KLRK1 KMT5B KNL1 KPNB1 KRCC1 KRT10 KRTCAP2 LAIR1 LAIR2 LAMTOR4 LAMTOR5 LAPTM5 LARP4B LASP1 LCK LCP1 LCP2 LDHA LDHB LENG8 LEPROTL1 LFNG LGALS1 LGALS9C LMAN2 LMO4 LNPEP LPAR5 LPAR6 LPCAT1 LPIN2 LPXN LRIF1 LSM2 LSM6 LSM7 LY6E LY9 LYN LYSMD2 LYZ MACF1 MAF1 MAFF MAP3K8 MAP7D1 MAPK1 MAPK14 MAPK1IP1L MAPK7 MARCHF7 MARCKSL1 MARK2 MAT2A MAT2B MATR3 MAX MBD2 MBP MCM3 MED10 MED11 MED30 MED9 METAP1 METTL23 MFAP1 MGAT2 MGAT4A MIB2 MICOS10 MIEN1 MIF MKKS MMP23B MOAP1 MOB3A MPLKIP MR1 MRFAP1L1 MRPL16 MRPL20 MRPL33 MRPL41 MRPL51 MRPL55 MRPS14 MRPS18B MRPS18C MRPS21 MRPS34 MRPS6 MRTFA MSN MT2A MTA2 MTRFR MVD MX1 MYH9 MYL12A MYL12B MYL6 MYLIP MZT2A MZT2B N4BP2L1 NAA10 NAA38 NAA60 NAAA NACA NBEAL2 NBN NBR1 NCAM1 NCBP2AS2 NCOA3 NCOA4 NCOA5 NCOR1 NCR3 NDUFA1 NDUFA12 NDUFA13 NDUFA2 NDUFA3 NDUFA8 NDUFAF3 NDUFB2 NDUFB4 NDUFB7 NDUFC2 NDUFS5 NEDD8 NEDD9 NEIL1 NEK7 NELL2 NFATC2 NFATC3 NFE2L2 NFKBIA NFKBIB NHERF1 NKG7 NLRC3 NMUR1 NOTCH2NLA NPAT NPM1 NPRL3 NR1D2 NR4A2 NRROS NSF NSUN2 NUCB2 NUCKS1 NUDT5 NUP50 NXT1 OAS1 OAS2 OASL OAZ1 OGFR OGT OLFM2 ORAI1 ORMDL2 OSER1 OST4 OSTC OSTF1 OTULIN P2RY8 PABPC1L PABPN1 PAGR1 PAPSS1 PARK7 PARP1 PARP14 PARP9 PCBP1 PCED1B PCGF5 PCID2 PCM1 PCMT1 PCNX4 PDCD4 PDCD6 PDCD7 PDE4D PDE6G PDE7A PDHB PDIA3 PDIA6 PDLIM2 PEF1 PER1 PET100 PEX10 PEX39 PFDN4 PFDN5 PFN1 PGAM1 PGBD2 PGLS PHF20 PHF23 PHLDB2 PHRF1 PHYKPL PIK3CD PIK3CG PIK3IP1 PIK3R5 PILRB PIM1 PIM2 PIM3 PIP4K2A PKM PLAAT4 PLCG2 PLEK PLEKHB2 PLEKHF1 PLEKHG3 PLEKHO2 PLOD1 PMEPA1 PMS2 PNISR PNP PNRC1 POLG POLR1H POLR2I POLR2J POLR2L POLR2M POLR3GL POM121 POM121C POMP PPAN PPDPF PPIA PPIB PPP1CA PPP1R10 PPP1R11 PPP1R12A PPP1R15A PPP1R18 PPP1R21 PPP2R2D PPP4C PPWD1 PRDM1 PRDX1 PRDX2 PRDX3 PRDX5 PRELID1 PREPL PREX1 PRF1 PRKACB PRKAR1A PRKCH PRKD2 PRKX PRR5L PRRC2A PRSS23 PRSS57 PSAP PSD4 PSMA2 PSMA5 PSMA6 PSMA7 PSMB1 PSMB10 PSMB3 PSMB5 PSMB8 PSMB9 PSMD13 PSMD8 PSME1 PSME2 PSME4 PSTPIP1 PTGDR PTGER2 PTGER4 PTGES3 PTK2B PTMA PTP4A2 PTPMT1 PTPN12 PTPN22 PTPN4 PTPN6 PTPRC PTPRCAP PURA PXN PYCARD PYCR2 PYHIN1 R3HDM2 RAB10 RAB11A RAB11FIP1 RAB1B RAB27A RAB2A RAB5IF RAB8B RABGAP1L RAC1 RAC2 RACK1 RAD21 RALY RAN RANBP2 RAP1B RAPGEF6 RASA2 RASA3 RASAL3 RASGRP1 RBBP4 RBBP5 RBBP6 RBL2 RBM3 RBM34 RBM38 RBM39 RBM4 RBM5 RC3H1 RCN2 RCSD1 REL RELB RER1 RESF1 RGS19 RGS2 RGS3 RHBDF2 RHOC RHOF RHOG RIMOC1 RIOK3 RIPK1 RIPK2 RIPOR2 RLIM RNASEH2B RNF139 RNF145 RNF149 RNF213 RNF34 RNF5 RNMT ROCK1 ROMO1 RORA RPE RPL10 RPL10A RPL11 RPL14 RPL15 RPL18 RPL18A RPL19 RPL21 RPL22 RPL22L1 RPL23 RPL23A RPL24 RPL26 RPL27 RPL27A RPL28 RPL29 RPL3 RPL30 RPL31 RPL32 RPL34 RPL35 RPL35A RPL36 RPL36A RPL36AL RPL37 RPL37A RPL38 RPL39 RPL4 RPL41 RPL5 RPL6 RPL7A RPL8 RPL9 RPLP0 RPLP1 RPLP2 RPS10 RPS10-NUDT3 RPS11 RPS12 RPS13 RPS14 RPS15 RPS15A RPS17 RPS18 RPS19 RPS2 RPS21 RPS23 RPS24 RPS25 RPS26 RPS27 RPS27A RPS27L RPS28 RPS29 RPS3 RPS3A RPS4X RPS4Y1 RPS5 RPS6 RPS7 RPS8 RPS9 RPSA RRAGA RRAS2 RSBN1L RSL1D1 RSL24D1 RSPRY1 RTF1 RTP4 RUNX3 RWDD1 S100A11 S100A4 S100A6 S100A8 S100A9 S100PBP S1PR1 S1PR4 S1PR5 SACM1L SAFB SAMD3 SAMD9 SAMD9L SAMHD1 SAP18 SARAF SARS1 SASH3 SAT1 SAT2 SBDS SCAF11 SCAMP2 SCML4 SCOC SCP2 SDHD SEC11A SEC23B SEC61B SEC61G SEC62 SELENOK SELENOT SELPLG SEMA4C SEMA4D SENP6 SEPTIN1 SEPTIN7 SERF2 SERINC1 SERINC3 SERP1 SERPINB1 SERPINB6 SERPINB9 SERTAD1 SERTAD3 SETD3 SETD5 SETX SF3A1 SF3B3 SF3B5 SF3B6 SFT2D1 SH2D1A SH2D1B SH2D2A SH2D3C SH3BGRL SH3BGRL3 SH3BP1 SH3BP2 SH3BP5 SH3KBP1 SHISA5 SIGLEC9 SKAP1 SKP1 SLA SLAMF6 SLAMF7 SLC16A7 SLC1A5 SLC1A7 SLC20A1 SLC25A3 SLC25A32 SLC25A5 SLC25A6 SLC30A7 SLC7A5 SLCO4C1 SLFN5 SMAP2 SMC1A SMDT1 SMIM26 SNAPIN SNRNP40 SNRPB2 SNRPC SNRPD1 SNRPD2 SNRPD3 SNRPF SNRPN SNTB1 SNTB2 SNUPN SNX1 SNX14 SNX18 SNX20 SNX3 SNX5 SOCS1 SOD1 SP100 SPN SPOCK2 SPON2 SPOP SPSB3 SQOR SREK1IP1 SRGN SRI SRP14 SRP9 SRPK2 SRPRA SRRM1 SRSF2 SRSF4 SRSF5 SRSF9 SS18 SSBP3 SSR2 SSR3 SSR4 ST6GAL1 STARD3NL STAT1 STAT3 STAT4 STING1 STIP1 STK10 STK17B STK38 STK39 STOM STRIP1 STX7 SUB1 SUCLG1 SUMO2 SUMO3 SUPT4H1 SUPT6H SYF2 SYNC SYNJ2BP SYT5 SYTL2 TAF5L TAF7 TAGAP TALDO1 TAP1 TASOR TBC1D10B TBC1D31 TBCB TBK1 TBX21 TCF25 TCF7 TENT4B TENT5C TES TESC TESK1 TGFBR1 THEMIS2 THRAP3 TIA1 TIGIT TINF2 TIPARP TIPE2 TLE1 TLE5 TLNRD1 TM9SF2 TMA7 TMBIM4 TMBIM6 TMCO1 TMED10 TMED5 TMED9 TMEM106B TMEM131L TMEM14A TMEM160 TMEM167A TMEM223 TMEM230 TMEM250 TMEM256 TMEM258 TMEM273 TMEM35B TMEM50A TMEM59 TMEM60 TMIGD2 TMSB10 TMSB4X TNFAIP3 TNFAIP8 TNFRSF1A TNFRSF1B TNFSF12 TNFSF14 TNIK TOMM5 TOMM7 TONSL TOX TPI1 TPM3 TPM4 TPST2 TRA2B TRAF3IP3 TRAF5 TRAFD1 TRANK1 TRAPPC1 TRAPPC11 TRAPPC6B TRIM21 TRIM22 TRIM27 TRIM69 TRIR TRMT112 TRNT1 TRPV2 TSC22D3 TSC22D4 TSEN34 TSG101 TSPAN14 TSPAN5 TSPYL2 TSTD1 TTC13 TTC33 TTC38 TTC9C TUBA1B TUBB TUBB4B TVP23B TWF1 TWF2 TXK TXNDC15 TXNDC9 TYROBP U2AF1 UBA52 UBALD2 UBC UBE2F UBE2J1 UBE2L6 UBE2N UBE2V2 UBL5 UBLCP1 UBQLN1 UBXN4 UCP2 UFL1 UGP2 ULK1 UNC50 UPF3A UQCR11 UQCRB UQCRFS1 UQCRQ USO1 USP28 USP9X USP9Y UTP11 UTRN UTS2 UTY UXT VAMP2 VAMP8 VASP VBP1 VCL VEGFB VEZF1 VGLL4 VIM VKORC1 VPS26A VPS35 VSIR VTA1 WAPL WAS WASHC1 WASHC2C WDR1 WDR77 WDR83OS WHAMM WRNIP1 WSB1 XAF1 XBP1 XCL1 XCL2 XIAP XRCC5 XRRA1 YBX1 YIPF4 YPEL3 YPEL5 YWHAB YWHAE YWHAZ ZBTB1 ZBTB38 ZC3H11A ZC3H14 ZFAND2A ZFAND6 ZFP36 ZFP36L1 ZFP36L2 ZFP90 ZFPM1 ZFR ZFY ZNF148 ZNF217 ZNF276 ZNF28 ZNF322 ZNF331 ZNF33A ZNF394 ZNF493 ZNF580 ZNF626 ZNF639 ZNF706 ZNF737 ZNF841 ZNF91 ZNFX1 ZNG1E ZYX

Column: Table6.xlsx-Monocytes-Unnamed_1
Genes (1908): A1BG AAK1 ABCA1 ABCF1 ABHD2 ABHD5 ABI3 ABRACL ACAP1 ACAP3 ACBD6 ACLY ACOX1 ACSL1 ACTB ACTG1 ACTR10 ACTR2 ACTR3 ADA2 ADAM10 ADAM15 ADAP1 ADAR ADD1 ADD3 ADGRE5 ADISSP ADPGK AFF4 AFG3L2 AGGF1 AGTRAP AHNAK AHR AIF1 AKAP13 AKAP8L AKAP9 AKIRIN2 ALDH1A1 ALDOA ALOX5AP AMPD2 ANAPC16 ANKRD28 ANKRD44 ANO6 ANP32A ANPEP ANXA1 ANXA2 ANXA5 AP1S2 APAF1 APBB1IP APEX1 API5 APLP2 APOBEC3A APOBEC3G APP AQP9 ARAP1 ARCN1 AREG ARF3 ARF5 ARF6 ARFGAP1 ARGLU1 ARHGAP30 ARHGAP4 ARHGAP45 ARHGDIA ARHGDIB ARHGEF1 ARHGEF3 ARHGEF40 ARID5A ARIH1 ARL4A ARL4C ARL5B ARL6IP1 ARL6IP5 ARL8A ARL8B ARLN ARNT ARPC1A ARPC1B ARPC2 ARPC3 ARPC5 ARPIN ARRDC2 ARRDC3 ASAH1 ASGR1 ASGR2 ASXL2 ATF3 ATF4 ATF5 ATF7IP ATG2A ATG3 ATG4B ATG9A ATL3 ATP1A1 ATP1B3 ATP2B1 ATP2B4 ATP5F1A ATP5F1B ATP5F1C ATP5F1E ATP5MC2 ATP5MC3 ATP5ME ATP5PB ATP5PO ATP6V0A1 ATP6V0B ATP6V0D1 ATP6V0E1 ATP6V1A ATP6V1B2 ATP6V1C1 ATP6V1D ATXN2L AUP1 AZI2 B2M B4GALT1 BACH1 BANF1 BAP1 BATF BATF3 BAX BAZ1A BAZ2B BCAP31 BCAT1 BCL7B BCLAF1 BEST1 BHLHE40 BID BIN3 BLOC1S1 BLVRA BLVRB BMP2K BNIP3L BORCS5 BORCS7 BRD2 BRD7 BRD9 BRI3 BRK1 BSG BST1 BST2 BTAF1 BTF3 BTF3L4 BTG1 BTG2 BTK BTN3A2 BTN3A3 C11orf98 C12orf57 C14orf119 C19orf38 C1QBP C2orf68 C3AR1 C5AR1 C6orf120 C9orf78 CAB39 CALCOCO2 CALHM6 CALM1 CALM2 CALM3 CAMK1 CAP1 CAPN1 CAPN7 CAPRIN1 CAPZA1 CAPZA2 CARD16 CARD19 CARD6 CASP1 CASP4 CAT CBL CBR1 CBX4 CBX6 CCDC12 CCDC144A CCDC18 CCDC57 CCDC59 CCDC85B CCDC88B CCDC9 CCL3 CCND3 CCNDBP1 CCNH CCNI CCNL1 CCNL2 CCPG1 CCR1 CCR2 CCT5 CCT6A CCT8 CD14 CD163 CD247 CD300E CD300LF CD33 CD36 CD37 CD4 CD46 CD48 CD52 CD53 CD55 CD63 CD68 CD69 CD74 CD83 CD86 CD9 CD93 CD99 CDA CDC16 CDC26 CDC37 CDC42 CDC42EP2 CDC42EP3 CDC42SE1 CDK2AP1 CDK5RAP3 CDKN1A CDKN2D CDV3 CDYL CEBPA CEBPD CELF1 CENPC CES1 CFD CFL1 CFLAR CGGBP1 CHCHD10 CHD1 CHD2 CHD3 CHD4 CHLSN CHMP1B CHMP4B CHMP5 CHP1 CIAO2A CIB1 CIMAP1B CIRBP CITED2 CITED4 CKAP5 CKLF CLASP2 CLASRP CLCN7 CLEC12A CLEC4A CLEC4E CLEC4F CLEC7A CLIC1 CLK1 CLNS1A CLTA CLTC CLU CMIP CNBP CNIH1 CNIH4 CNN2 CNOT8 COA3 COA6 COG3 COLGALT1 COMMD3 COMMD8 COPB1 COPB2 COPS5 COPS9 COQ7 COQ8A CORO1A CORO1B CORO1C CORO7 COTL1 COX14 COX19 COX4I1 COX5A COX6A1 COX6C COX7B COX7C CPPED1 CPSF2 CPVL CR1 CREB1 CREB5 CREG1 CREM CRIP1 CRISPLD2 CRKL CRLF3 CRTAP CRTC1 CRTC2 CRY2 CRYBG1 CSF2RB CSF3R CSK CSKMT CSNK1D CSNK1E CSNK1G2 CSNK2B CSRNP1 CST3 CST7 CSTB CTDNEP1 CTDSP1 CTNNA1 CTNNB1 CTNNBIP1 CTRL CTSA CTSC CTSH CTSS CUX1 CWC25 CX3CR1 CXCL16 CXCL2 CXCL8 CXCR4 CXXC5 CYB5R4 CYBA CYBB CYCS CYFIP1 CYP1B1 CYSTM1 CYTH1 CYTH4 DAB2 DAD1 DAGLB DAPK1 DAPP1 DBF4 DBI DBNDD2 DCAF12 DCAF15 DCAF7 DDIT3 DDIT4 DDT DDX17 DDX21 DDX24 DDX27 DDX39A DDX3Y DDX5 DDX54 DDX60L DENND2D DENND3 DENND5A DGKD DGKZ DHX30 DICER1 DNAJA1 DNAJB1 DNAJC13 DNAJC2 DNM2 DOCK8 DOK1 DOK2 DOK3 DPEP2 DPP7 DPYD DR1 DRAM2 DRC8 DSC2 DTX3L DUS3L DUSP1 DUSP2 DUSP3 DUSP5 DUSP6 DYNC1H1 DYNLL1 DYNLRB1 DYNLT1 DYSF EAF1 ECE1 ECHDC1 ECHS1 EDC4 EDEM3 EEF1A1 EEF1B2 EEF1G EEF2 EFCAB14 EFHD2 EGLN1 EGR1 EGR3 EHD1 EHD4 EIF1 EIF1AY EIF2S1 EIF2S3 EIF3B EIF3E EIF3F EIF3H EIF3L EIF3M EIF4A1 EIF4A3 EIF4B EIF4E3 EIF4EBP2 EIF5 EIF5A ELL ELL2 ELOB EMB EMD EML3 EML4 EMP3 EOLA1 EPC1 EPHX2 EPS15 EPS8 EPSTI1 EREG ERN1 ESD ETF1 ETHE1 ETS2 ETV6 EVI2A EVI2B EVL EXOSC3 F13A1 F5 FAM107B FAM120A FAM133B FAM177A1 FAM193B FAM20A FAM53C FAU FBL FBP1 FBXL5 FBXO33 FBXW7 FCAR FCER1G FCGR1A FCGR2A FCGR2B FCGR3A FCGRT FCHO2 FCN1 FGFBP2 FGFR1OP2 FGL2 FHOD1 FKBP15 FKBP1A FKBP2 FKBP5 FLI1 FLNA FLOT1 FLOT2 FMNL1 FNBP4 FNDC3B FNIP1 FNTA FOLR3 FOS FOSB FOSL1 FOSL2 FOXN2 FOXN3 FOXP1 FPR1 FPR2 FRAT2 FTH1 FTL FUOM FURIN FUS FXYD2 FYB1 FYN G0S2 G6PD GABARAP GABARAPL1 GABARAPL2 GABBR1 GADD45B GADD45G GAK GAPDH GAPT GASK1B GBP2 GCA GCH1 GCNT1 GDI2 GGA1 GIGYF1 GIMAP1 GIMAP2 GIMAP4 GIMAP5 GIMAP6 GIMAP7 GIMAP8 GIT2 GK GLIPR1 GLIPR2 GLMP GLRX GLS GLT1D1 GMFG GNAI2 GNAQ GNG10 GNG5 GNLY GNS GOLGA8B GOLPH3 GPATCH8 GPBAR1 GPR65 GPS1 GRK2 GRK6 GRN GRPEL1 GSAP GSDMD GSN GSTK1 GSTO1 GSTP1 GTPBP1 GUSB GYG1 GZF1 GZMA GZMB GZMH H1-2 H1-3 H1-4 H2AC11 H2AC20 H2AC6 H2AJ H2AX H2AZ1 H2BC12 H3-3A H3-3B H4C3 HACD4 HADHA HAUS4 HBEGF HCAR2 HCAR3 HCFC1R1 HCK HCLS1 HCST HECA HERC4 HERPUD1 HES4 HEXB HGS HGSNAT HIC1 HIF1A HIGD1A HIGD2A HIPK2 HIPK3 HLA-A HLA-B HLA-C HLA-DMA HLA-DMB HLA-DPA1 HLA-DPB1 HLA-DQA1 HLA-DQB1 HLA-DRA HLA-DRB1 HLA-DRB5 HLA-E HLA-F HMG20B HMGA1 HMGB1 HMGN1 HMGN2 HMOX1 HNMT HNRNPA0 HNRNPA1 HNRNPA2B1 HNRNPAB HNRNPDL HNRNPF HNRNPH1 HNRNPH2 HNRNPK HNRNPUL1 HOOK2 HP HPS6 HSBP1 HSD17B11 HSD17B4 HSP90AA1 HSP90AB1 HSP90B1 HSPA1A HSPA4 HSPA6 HSPA8 HSPA9 HSPH1 HTT IAH1 ICAM1 ICAM3 ID1 ID2 IDH1 IDH3B IDI1 IDS IER2 IER3 IER5 IER5L IFI16 IFI27L2 IFI30 IFI35 IFI44 IFI44L IFI6 IFIT1 IFIT2 IFIT3 IFITM1 IFITM2 IFITM3 IFNGR1 IFRD1 IGBP1 IGF2R IGSF6 IL10RA IL17RA IL1B IL1RN IL2RG IL3RA IL6ST ILF3 ILK IMP3 IMPA2 ING1 INSIG1 INTS1 INTS6 INTS8 IQGAP1 IRAK1 IRAK3 IRF1 IRF2 IRF2BP2 IRF7 IRF8 IRS2 ITGA4 ITGA5 ITGAM ITGAX ITGB2 ITM2B ITPKB ITPRIP IVNS1ABP JAK2 JAK3 JAML JKAMP JMJD1C JMJD6 JOSD1 JPT1 JUN JUNB JUND JUP KANSL1 KAT2A KCNE3 KCNMA1 KCNN4 KCTD12 KDM5D KDM6B KIAA0040 KIF22 KIFC2 KLF10 KLF11 KLF2 KLF3 KLF4 KLF5 KLF6 KLF9 KLHDC2 KLHL15 KLRD1 KRAS KRCC1 KYNU LAIR1 LAMTOR1 LARP4B LCP1 LDHA LDLR LENG8 LEPROTL1 LFNG LGALS1 LGALS3 LILRA1 LILRA2 LILRA5 LILRA6 LILRB1 LILRB4 LIMD2 LIMS1 LIPA LITAF LMAN2 LMNA LMNB1 LMO2 LNPEP LPAR2 LPAR6 LPCAT2 LPXN LRCH4 LRMDA LRP1 LRP10 LRRFIP1 LRRK2 LSM10 LSM2 LSM6 LSM7 LST1 LTA4H LTAP1 LTB LTBR LUC7L3 LY6E LY96 LYL1 LYSMD2 LYZ MACF1 MAD1L1 MAFB MAFF MAFG MALT1 MAML1 MAML2 MAN2C1 MAP2K3 MAP2K7 MAP3K3 MAP3K8 MAP4K4 MAP7D1 MAPK1 MAPK14 MAPK6 MAPK8IP3 MAPKAPK2 MARCHF1 MARCHF2 MARCHF6 MARCHF7 MARCKS MARCKSL1 MARCO MARF1 MAT2A MAT2B MATR3 MBD2 MBD3 MBP MCEMP1 MCL1 MCMBP MCOLN1 MCRIP2 MCTP1 MCTP2 MDM4 MEAF6 MED15 MED28 MED29 MEF2D MEFV MEGF9 MEPCE METAP2 METRNL METTL9 MFSD12 MGLL MGRN1 MGST1 MICAL1 MICAL2 MIDN MIF MINK1 MKKS MKNK2 MLLT6 MLX MMGT1 MNDA MNT MOB1A MON1B MORF4L2 MOSPD2 MPEG1 MPHOSPH8 MPLKIP MPP1 MRFAP1 MRPL18 MRPL20 MRPL27 MRPL33 MRPL43 MRPL54 MRPL55 MRPS18C MRPS34 MS4A4A MS4A6A MS4A7 MSN MSRB1 MSRB2 MTARC1 MTCH1 MTHFD2 MTHFS MTIF3 MTPN MX1 MX2 MXD4 MYADM MYD88 MYDGF MYH9 MYL12A MYL12B MYL6 MYLIP MYO15B MYO1F MYO1G MYO9B MZT2A NAA10 NAA20 NAAA NAB2 NACA NADSYN1 NAF1 NAGK NAIP NAMPT NAPRT NAPSA NBEAL1 NBEAL2 NBPF10 NBPF14 NBPF19 NBPF26 NBR1 NCF1 NCF2 NCKAP1L NCOA3 NCOA4 NCOR1 NDEL1 NDRG1 NDUFA1 NDUFA10 NDUFA2 NDUFA3 NDUFAB1 NDUFAF3 NDUFB2 NDUFB5 NDUFB7 NDUFB9 NDUFS5 NDUFV1 NECAP2 NEDD8 NEK7 NEK9 NELFB NELL2 NENF NFAM1 NFATC2IP NFE2 NFE2L2 NFIC NFIL3 NFKB2 NFKBIA NFKBID NFKBIE NFKBIZ NHERF1 NHSL2 NIBAN1 NIN NINJ1 NKG7 NKTR NLRC4 NLRP1 NLRP12 NLRP3 NME2 NOCT NOL7 NOP10 NOP53 NOTCH2NLA NOTCH2NLB NPC2 NPHP3 NPIPB4 NPIPB5 NPL NPM1 NPTN NQO2 NR1H2 NR4A1 NR4A2 NR4A3 NRBF2 NRDC NRG1 NRIP1 NRROS NSA2 NSF NSMF NT5C NUCB1 NUCKS1 NUDT16 NUMB NUP214 NXF1 NXT1 OAF OAS1 OAS2 OAZ1 ODC1 ODF2L OGFRL1 OPN3 ORAI3 OSBPL8 OSCAR OSM OSTF1 OTULINL OXA1L OXSR1 P2RX7 P2RY13 P2RY8 PA2G4 PABPC1 PABPN1 PACS1 PADI4 PAG1 PAGR1 PAPSS1 PARP14 PARP4 PARP9 PASK PCBP1 PCBP2 PCIF1 PCSK7 PDCD6 PDE4B PDLIM7 PDP1 PEBP1 PECAM1 PELI1 PER1 PET100 PFDN6 PFKFB3 PFN1 PGAM1 PGD PGGHG PGK1 PGLS PGP PHACTR1 PHB2 PHF1 PHF21A PHF23 PHF3 PHIP PHLDA2 PHPT1 PHYKPL PI4K2A PID1 PIEZO1 PIK3AP1 PIK3CD PIK3IP1 PIK3R1 PILRB PIM3 PIP4P2 PKD1 PKM PKN1 PLAAT3 PLAAT4 PLAC8 PLAUR PLBD1 PLCB1 PLCB2 PLD4 PLEC PLEK PLEKHG2 PLEKHM2 PLEKHO1 PLEKHO2 PLK2 PLK3 PLP2 PLSCR1 PLXNB2 PLXNC1 PMAIP1 PMPCA PNN PNP PNPLA2 PNRC1 POFUT2 POLR1D POLR1F POLR2J POU2F2 PPA1 PPBP PPDPF PPIA PPIF PPM1D PPM1F PPM1M PPP1CA PPP1CC PPP1R11 PPP1R12A PPP1R14B PPP1R15A PPP1R15B PPP1R17 PPP1R18 PPP1R2 PPP1R9B PPP2R2D PPP3CB PPP6C PPP6R1 PPT1 PRAM1 PRCP PRDX1 PRDX2 PRDX3 PRDX6 PRELID1 PRF1 PRKAG2 PRKAR1A PRKCA PRKCD PRKX PRMT2IP PRMT9 PRNP PRR14L PRR7 PRXL2C PSAP PSMA2 PSMB1 PSMB10 PSMB3 PSMB5 PSMB8 PSMB9 PSME1 PSME2 PSME4 PSMG2 PTBP1 PTBP3 PTEN PTGES3 PTGS2 PTMA PTMS PTPN2 PTPN6 PTPN7 PTPRC PTPRCAP PTPRE PTTG1IP PUDP PUM2 PURB PYCARD PYGL QARS1 R3HDM2 RAB10 RAB11A RAB11FIP1 RAB13 RAB18 RAB20 RAB27A RAB31 RAB32 RAB3D RAB5C RAB6A RAB7A RAB8B RABAC1 RABL6 RAC1 RAC2 RACK1 RAD21 RALB RALBP1 RALGAPA1 RALGAPA2 RALGDS RAP1A RAP1B RAP2B RAPGEF1 RARA RASGEF1B RASGRP4 RASSF3 RASSF5 RBBP6 RBKS RBL2 RBM3 RBM38 RBM39 RBM47 RBP7 RBX1 RC3H1 RCSD1 REC8 REEP5 REL RELB RELT RER1 RESF1 RETN REX1BD REXO1 RFC1 RFLNB RFNG RGCC RGS1 RGS10 RGS18 RGS19 RGS2 RHOA RHOB RHOC RHOF RHOG RHOT2 RIF1 RIGI RILPL2 RIMOC1 RIOK3 RIPK2 RIPOR2 RNASE2 RNASE6 RNASEK RNASEL RNASET2 RNF130 RNF139 RNF141 RNF144B RNF145 RNF146 RNF149 RNF166 RNF181 RNF19B RNF213 RNF216 RNF220 RNMT RNPEPL1 RNPS1 ROCK1 ROGDI ROMO1 RP2 RPH3A RPL10 RPL10A RPL12 RPL13 RPL13A RPL15 RPL17 RPL18 RPL21 RPL22 RPL22L1 RPL23 RPL23A RPL24 RPL26 RPL27 RPL27A RPL28 RPL3 RPL30 RPL31 RPL32 RPL34 RPL35 RPL35A RPL36 RPL36A RPL36AL RPL37 RPL37A RPL38 RPL39 RPL4 RPL41 RPL5 RPL6 RPL7A RPL9 RPLP1 RPLP2 RPS10 RPS10-NUDT3 RPS11 RPS12 RPS14 RPS15 RPS15A RPS16 RPS17 RPS18 RPS19 RPS2 RPS20 RPS21 RPS23 RPS24 RPS25 RPS26 RPS27 RPS27L RPS28 RPS29 RPS3A RPS4X RPS4Y1 RPS6 RPS6KA1 RPS7 RPS8 RPS9 RRAGA RRAS RRBP1 RRP12 RSBN1 RSBN1L RSRP1 RTF1 RTN3 RTRAF RUNX3 RXRA S100A10 S100A11 S100A12 S100A4 S100A6 S100A8 S100A9 S100P S100Z S1PR4 SAFB SAMD3 SAMD9 SAMD9L SAMHD1 SAP25 SAP30BP SAP30L SAT1 SAT2 SBDS SCAMP4 SCIMP SCO2 SCP2 SDCBP SDHC SDHD SEC11A SELENOF SELENOH SELENOK SELENOO SELENOS SELENOT SELENOW SELL SELPLG SEPHS2 SEPTIN1 SEPTIN9 SERBP1 SERINC1 SERINC2 SERINC3 SERP1 SERPINA1 SERPINB1 SERPINB6 SERPINB8 SERTAD1 SERTAD2 SETX SF1 SF3B5 SFPQ SFT2D1 SGK1 SGK3 SGMS2 SGSM2 SH2B3 SH3BGRL SH3BGRL3 SH3BP1 SH3BP2 SH3GLB1 SH3TC1 SHISA5 SHTN1 SIAH2 SIGLEC1 SIGLEC14 SIGLEC9 SIK3 SIRAL2 SIRPA SIVA1 SKAP2 SKP1 SLC11A1 SLC12A7 SLC15A3 SLC16A7 SLC25A28 SLC25A29 SLC25A3 SLC25A33 SLC25A36 SLC25A6 SLC2A3 SLC2A6 SLC35E1 SLC38A2 SLC3A2 SLC43A2 SLC46A2 SLC67A1 SLC71A2 SLC7A5 SLC7A7 SLC8A1 SLCO3A1 SLFN11 SMAD2 SMAD7 SMAP2 SMC1A SMCO4 SMDT1 SMPD4 SNAP23 SNN SNRNP70 SNRPD2 SNRPD3 SNRPF SNX1 SNX10 SNX17 SNX2 SNX27 SNX29 SNX3 SNX9 SOD1 SORL1 SORT1 SOX4 SP1 SP100 SP110 SPAG9 SPCS1 SPCS2 SPG11 SPG21 SPG7 SPN SPNS1 SPSB3 SPTLC2 SQSTM1 SRD5A1 SRGN SRI SRP14 SRP9 SRPK2 SRPRA SRRM1 SRRM2 SRSF1 SRSF2 SRSF3 SRSF5 SRSF6 SRSF7 SRSF9 SSH2 SSR1 SSR2 SSR3 SSU72 ST13 ST8SIA4 STAB1 STAT2 STAT6 STEAP4 STK11 STK17A STK17B STK38 STK38L STX10 STX12 STX1A STX7 STXBP2 STXBP3 SUGP2 SULF2 SULT1A1 SULT1A2 SULT1B1 SUMO1 SUMO2 SUPT4H1 SUPT5H SWAP70 SYAP1 SYMPK SYNC SYNGR1 TACC1 TAF10 TAF11 TAF1C TAF1D TAGLN2 TALDO1 TAMALIN TAOK1 TAP1 TARS3 TASL TASOR TBC1D10C TBC1D14 TBC1D5 TBC1D9B TBCA TBX21 TBXAS1 TCF25 TCHP TCIRG1 TENT5C TFRC TGFBR2 TGIF1 THBS1 THEMIS2 TINF2 TIPE2 TKT TLE3 TLE5 TLN1 TLR1 TLR2 TLR4 TLR7 TLR8 TM9SF2 TMA7 TMBIM4 TMBIM6 TMC6 TMC8 TMEM107 TMEM160 TMEM165 TMEM167A TMEM176A TMEM176B TMEM219 TMEM230 TMEM256 TMEM259 TMEM33 TMEM50A TMEM59 TMEM60 TMF1 TMOD2 TMOD3 TMPO TMSB10 TMSB4X TMT1A TMX1 TNFAIP2 TNFAIP3 TNFAIP8 TNFRSF12A TNFRSF14 TNFRSF1A TNFRSF1B TNFSF10 TNFSF12 TNFSF13B TNK2 TNNI2 TNNT1 TOB1 TOM1 TOMM5 TOMM7 TP53INP2 TPM3 TPP1 TPST2 TPT1 TRA2B TRABD TRAF3IP3 TRAFD1 TRANK1 TRAPPC1 TRAPPC11 TRAPPC6A TRAPPC8 TREM1 TRIB1 TRIM21 TRIM22 TRIM25 TRIM27 TRIM28 TRIM7 TRIP11 TRIP12 TRIR TRMT1 TRMT1L TRPC4AP TSC22D2 TSC22D3 TSEN34 TSPAN4 TSPO TSPYL2 TSTD1 TTC19 TTC3 TTC39C TTC9C TTLL3 TUBA1A TUBA1C TUBB4B TUBB6 TUBGCP2 TUFM TUSC2 TUT7 TXNDC11 TXNDC17 TXNIP TYK2 TYROBP U2AF1 UBA1 UBA3 UBALD2 UBB UBC UBE2D1 UBE2D3 UBE2F UBE2Q2 UBE2S UBE2V1 UBE2W UBR4 UBXN11 UBXN6 UCP2 UGP2 ULK1 UNC93B1 UPP1 UQCR11 UQCRQ URI1 USF1 USF2 USP10 USP12 USP3 USP36 USP4 USP9Y UTS2 UTY VAMP2 VAMP5 VAMP8 VASP VCAN VCP VCPIP1 VEGFA VEGFB VENTX VIM VMO1 VMP1 VNN2 VPS29 VPS35 VPS51 VPS9D1 VSIR VTI1B WARS1 WAS WASHC1 WASHC2C WASHC4 WBP11 WDFY3 WDR74 WDR83OS WHAMM WIPF1 WIPF2 WIPI2 WNK1 WSB1 XAB2 XAF1 XBP1 XRCC5 XRN2 YBEY YME1L1 YPEL3 YPEL5 YTHDC1 YWHAG YWHAH ZBED11 ZBTB10 ZBTB43 ZBTB7A ZC3H12A ZCWPW2 ZDHHC1 ZDHHC20 ZEB2 ZFAND2A ZFAND5 ZFP36 ZFP36L1 ZFP36L2 ZFP91 ZFY ZKSCAN1 ZMIZ1 ZNF10 ZNF106 ZNF207 ZNF217 ZNF316 ZNF331 ZNF394 ZNF428 ZNF580 ZNF593 ZNF598 ZNF638 ZNF639 ZNF706 ZNG1A ZNG1B ZNG1E ZYX

Column: Table7.docx-0-Gene_symbols
Genes (60): A1BG ACTN1 AKAP1 APOA1 BEX3 CAPZA2 CD9 CHID1 CTSA DAPP1 DGKK DOCK4 EHD1 F2RL2 FGB GATA2 GNA13 GNAT3 GNG12 GNGT1 GTPBP2 H3C12 H3C7 HBG2 IFNA10 IFNA5 IRF2 ITPR1 KIF13B KIF1C KIF26A KIF3C KIFC1 LAT LYN MAPK14 MLH3 NAP1L1 P2RY1 PDPN PIK3CA PIP4K2A PRDX6 PRKCA PROS1 PTPN6 RACGAP1 RARRES2 RHOG SELP SH2B2 SPARC SYTL4 TGFB3 TMX3 TSC22D1 TUBA4A TUBB4A VCL WDR1
